Gene lists read by software from the paper's tables and supplementary files (Rummagene). Names were converted to human gene symbols, whatever the organism studied; row order is not kept.

Genes (11): KRT9, KRT16, KRT3, KRT4, KRT14, KRT10, KRT7, KRT15, KRT5, KRT17, KRT1
Column: pone.0187501.s001.docx-0-
Caption: described as follows and a more detailed description is given in the supporting information **S1 Table**  List of computer-extracted lesion features from T1w DCE-MRI and T2w MRI.(DOCX)  Click here for additional data file

Paper: PMC5675400
